Paper: PMC12162603
Gene lists read by software from the paper's tables and supplementary files (Rummagene). Names were converted to human gene symbols, whatever the organism studied; row order is not kept.

Column: Table1.xlsx-Table_S1-Table_S1_The_Sequences_of_qPCR_primers_used_in_this_study
Genes (6): TFRC ACSL4 FTH1 SLC7A11 TF GPX4

Column: Table1.xlsx-Table_S5-Unnamed_1
Genes (1244): C1orf146 PPP1R9B C3 DENND1C LCP2 ZNF541 LRRC75A VNN1 RAB20 A4GALT MIDN AQP9 SH3BP2 PIM3 RIDA MAPRE3 LPAR1 SLC15A3 EHD4 PDE4A FGL2 HCLS1 NCF1 GRIN2D TAGAP NOX4 KITLG CALB2 ALDH1L2 ADGRB2 FUCA2 PYCARD KCNT1 WDPCP RASSF2 RAMAC ELMOD2 SDC4 SAPCD2 IGF1 CLDN15 CD53 SERPINE2 CACYBP STK38L RGS3 MAP4K1 FXYD6 CAPN14 TECPR1 CCDC18 PIK3CG FGD2 ST8SIA4 CHST7 FREM2 C16orf54 ESRRA ELMOD1 NLRP1 GLDN ZNF524 FMNL1 FADS6 ZDHHC19 ARL11 SYK LURAP1 CLEC3B ARRB2 RP1 PHYHIP XKRX STX4 DOCK2 NAV3 MDGA1 PTPRE TBXAS1 CCL2 MLKL CEBPB GPX8 COPZ2 TCN2 SPON2 HHEX UQCR10 CFD CAPN3 SYNM TLR8 DEK YBX2 SPATA20 TMEM177 KLHL25 TRABD2B ADAP2 GPATCH8 CHCHD10 WT1 INHBA SUB1 TGFBI DNAH12 MREG IFI6 KLHDC1 HTRA1 PLAU PRLR DPM3 ELAVL2 ZNF146 KANSL1L TNFRSF1B SEMA6C SPATA9 FAP NKG7 ELF4 CLEC6A RAPGEF5 ADAMTSL2 RGS22 SSNA1 SHTN1 ILDR2 PTGER4 HS1BP3 PLPP2 PGK1 COL4A2 PNPLA7 NRXN1 ZNF182 CACNG8 PDGFRA TLR4 HLA-DOA SLC35F3 ATP5MK PSTPIP1 STC2 NR3C2 SLC9A2 CLK1 HIPK4 PECAM1 MGARP RAPGEF3 TEX264 FEZ1 DOK1 SNRPF SLC16A3 MAP3K9 LRRIQ4 NLRP5 SPOCK1 IRAG2 ARPC1B DRP2 DSC2 LIMA1 NEK10 ALCAM IL21R C11orf96 CNDP2 PFKP CIITA HLX IQSEC3 NPY CMKLR1 MX2 ROR2 STAT6 F13A1 ARRB1 SERPIND1 SMIM1 NDST4 SLC11A1 PARVG PPARGC1B CACNA1A CLMN NLRC5 DNM3 BAG3 RCSD1 TGFB1 PRKCB KCNJ8 SYNGR2 CTSB NYAP2 ISM1 ACSL5 EDF1 MYO7A SUMO1 SLC49A3 FRMD6 PREX1 TRADD CRYBG1 CALB1 ADAM19 CXXC5 BCLAF1 PAQR8 CKM ARHGAP5 HLA-DMB AP5B1 CARMIL2 CYBC1 DOK2 PPP1R3F BLNK GLIS3 PLXDC1 CAPG AGPS TFR2 ARHGEF16 EYA2 CFAP65 APLP1 C3AR1 RNASE4 PSAP CDKN2D TMEM106A PLD3 NEK6 TTC9B ARHGAP9 ADGRE5 TAC3 CLEC14A FCGRT RGS16 METRNL PHACTR2 BRMS1L FAM241B IL1B GTPBP10 NOTCH3 IL20RB STARD8 SLC7A7 KLHL6 SAMD4A DCN TTYH1 ROGDI PLEKHA2 RHBG SLC6A17 RAB27B SREK1 ACTL8 DNAJA4 DENND2D COL4A1 PI4K2B GRK3 HACD4 TGFB2 ARID5A EGLN3 LIPA MGAM2 CD180 FOLR2 ARMH1 GPR83 RGS19 BNC1 LY86 RASGRP3 TMPRSS15 PATL2 CA2 RAI14 PTPRF TSPO BTBD19 TBCC ZFP36 ADGRA1 MT1A CD28 GPI CHORDC1 RPS6KA1 LGMN PHACTR1 SUPT3H WIF1 FAM171A2 VLDLR DUSP2 RUBCNL CBX6 NIPAL4 NAPRT TRPV2 SLC46A2 TGFA SRSF12 PPP1R16B LPAR2 CARTPT RGS14 ZFP36L1 RNF180 EDNRA TMEM52B DLGAP1 SLC16A14 GTSF1 CA13 PWWP2B FSCN1 TASL NFATC1 MCF2L P2RY6 ATF7IP2 C5 TRIM77 ARHGAP4 ICOSLG HLA-DOB CARD11 COL2A1 MAN1A1 NAALADL2 BAMBI BRI3 ADAMTS2 CHRM2 TMEM267 ENPEP C1QA TIGD7 TNFSF12 GFRA3 BBS5 C19orf38 SPOCD1 GMFG NLRP3 DCUN1D1 CSF1 ITGB5 PDZRN4 SH3BP1 ATP6V1C2 COPS2 CCR1 VAV1 C1QB MAN1C1 TFF2 SLA2 CACNA1C RASAL3 IL33R IL10RA IL16 XYLB TPI1 SERPINA11 PLXNB3 SERBP1 TAP2 ZDHHC8 B3GNT9 RAP1GDS1 DAW1 AOAH ARHGAP15 TMEM26 PLXDC2 GRAMD1B LTBP2 ATP6V0D2 ZNF891 NFKBIE OLFML3 EMP3 NAE1 ARHGAP45 ZCWPW1 FMNL3 ETS1 CSTB PCSK1N SHISA2 BRDT FHIP1A CSF3R ARHGAP25 ZNF385A RAB27A ETV5 EML2 ZNF639 CDHR4 ZNF569 NYAP1 CD3E ITGBL1 CRH IGSF8 TREM2 ATP2B4 ISLR2 MXD4 PAPLN ABCB11 EPB41L1 CHRNA2 FAM20A DCUN1D5 PSENEN IRF4 ERBB4 ZP2 LAT2 FYB1 BBC3 ZBTB8A ACSL3 LRRN3 IDI1 RAB6B PNLDC1 HSD17B2 ITGA5 RDH12 ZNF260 DUOXA2 CFAP74 DDX21 FAM174B GLIPR2 CX3CR1 OGN SLC26A11 KPNA7 PTGIS SCN8A COLEC12 AP1S2 MMRN1 RASSF10 DNM1 BATF3 IGFBP3 SGPP2 DNER NCKAP1L RGS10 FCRLB IFI44 ZBTB7B ARHGAP28 SCARF1 FAM50A SLC17A7 ICAM3 GASK1B SMPD3 ITPR3 GGT7 SNX20 CCNE2 ASS1 DTWD1 CKB STAB1 GPNMB BTBD8 FCGR1A TMUB1 CCL25 COTL1 HK2 CCND1 PRKCD ZNF579 SACK1G MYO1F GALNT6 SCAND3 B4GAT1 MAFK FCER1G ITGAM SS18L1 TIPE3 ANPEP PRSS35 INSYN2B PTGER3 MAP2K3 PTMS CALD1 MGAT5B ATOSA IL18R1 RADX WDR72 LGALS1 EDN1 NCF2 CCL8 CREG1 PAOX PAPPA FGD3 MOV10L1 NCF4 WDR20 REG4 SIPA1 ABI3 COL6A3 AHSP ST8SIA5 SH3BGR SHANK2 RBM47 TRPT1 STARD13 RALGPS2 IKZF3 SMNDC1 SPP1 ADAD1 SLC39A4 ARHGDIA PHF1 AK7 SLC17A9 DNAH5 OVGP1 TNFSF8 PMP22 GDNF CYBB ANGPT1 ADCY7 RAB11FIP4 LMNA COL6A6 GABRA2 FLI1 SLC5A7 MPP1 ABI3BP SLC39A1 SLC4A8 GPX2 TMEM109 RCN3 PCBD1 ZAP70 IGFBP4 CETN3 ARL4A LDHA H3C3 LHFPL2 UHRF2 DDHD1 ITGAX USB1 NXNL1 PADI2 CMTM3 PABPN1L B3GALT4 ABCA6 SLC6A6 FBXL8 SPRY2 CD40 CD274 LECT2 MYLIP HDC CTSH CD2 CMIP GDPD5 ABCG8 C2 IKBKE IFIT2 FGF7 H1-4 SLC2A3 TGFBR2 COXFA4L2 INPP5D OVOL1 SLC16A6 NFIA NKAIN3 LFNG SERPINB5 CENPQ PAWR ALKBH7 STOML1 PHYH HES7 BRSK2 GIPC2 ATP2A3 SH2D3C SLC31A2 GSDMD TNFRSF19 RHCG MMP25 FOXI3 H1-1 KIAA0930 ADAMTS1 POLR1F SHMT1 CLIC1 FZD8 POLR2K PSTPIP2 S100A10 BCL2A1 IL10 KCNA4 MNS1 CORO1A TMEM179 ITGAL ORC4 CFP STRN3 PTGER2 KCNAB2 DNAJB1 MRPS18C VMA21 NOP58 SLC7A11 FGFR1OP2 NDUFA7 FCRL1 CXCR4 ACP5 CCL7 CELSR1 HYI ARHGAP24 CDA MDK MIEF2 CACNG6 SLC9A1 FERMT2 NXNL2 RASSF7 TMEM176B SFRP5 IL1RN PAX3 BCL11B NRK CSPG5 PIR DNAH8 TMEM101 GRK5 TXNDC16 CYP7A1 VSIG4 DMRTC2 GPR37L1 SUGCT SLC27A2 SLC37A2 CEBPZOS ECEL1 THUMPD1 WNT11 FFAR2 CIMIP2A CACNA1F ST6GAL1 SGF29 GALR1 CYTL1 HEPH WDFY4 KIRREL3 LAMB3 ORAI2 SLA TSPAN11 ST6GALNAC2 TUBB4A FCGR2B IFI30 GABRB3 SLC2A6 HOXD4 RARRES1 CHRD RAB3A CPED1 SERPINB1 SAMSN1 TRMT10A SC5D CD163 IKZF1 HHIP TMBIM1 TNS3 CD63 ABCA3 ADAMTS4 PLBD1 GRIA3 RGL1 FRA10AC1 STC1 DNAJB4 TRPM6 ATP2C2 TRIM14 SMPDL3A SAXO1 ECM1 ARHGDIB CCNC VEGFA NTRK1 EHBP1L1 CYP1A1 CD1E CCDC69 LAMTOR1 INPP1 CNTNAP1 DLC1 HES1 EIF4EBP1 ANGPTL5 PDGFB SPI1 C1orf162 OSGIN1 TENM4 ARSB ANGPTL3 AKAP6 FXYD5 HSPA6 CFAP69 TIPE2 HSD17B14 SLC9B2 FST GNG7 CTSA IL6R CAVIN1 LY6E PTCHD4 ZNF84 GRHL3 ABCA9 PTPN6 ESRP1 CYP2S1 PJVK CYTH4 RENBP KIF26B ASTL NPL TBC1D10C REPS2 SULT1E1 ENO1 ZFP1 EFNA1 LTC4S SARM1 PRRT4 GAA LYN FREM1 HSD3B1 PELI1 ANTKMT PRR5 EIF3J MAN2B1 TDRD15 NEDD4L CD164L2 PLN CCNO PNN UNCX TPBGL FBXO30 DOK3 SGCA APOA2 BRIX1 NOTCH1 SIGLEC15 METTL26 ABCC9 CTSW PKIB MYBPC3 SEMA3A SV2A PLAC8 TYROBP SPR CRHR1 WDR12 CCDC3 CEBPA LHCGR RAMP1 RASSF5 GPR162 DNAH11 PPM1H RHOG AOC1 ISCU CBX7 HMGCS2 ADAMTSL4 MUSK HSF4 GPR158 EBI3 TRIM2 EEPD1 RASSF3 SDS GRIN2C CLEC4A CD14 SELL CETN2 DUSP7 MYO5B HELLS LAPTM5 IRAK3 PALD1 SNN TMEM132A RASA3 LDB3 PPP1R2 PTHLH SERTAD1 CEP70 SNED1 TFEC TENT5B TMEM256 NLRX1 GNG11 LRRC36 VAV3 H2BC21 HAGH SAMHD1 AHSG HS3ST2 UNC13D DHRS12 CDH5 PEX5L ECE1 CD83 CD86 CD300H HCST DNAJB11 CCR2 EFHD2 GULP1 DIPK2A FBXO41 PTK2B ACER2 IL2RA PIK3CD TMED1 INHBB ARHGAP27 ALDOC NLRP14 ALKBH4 BTG4 CDHR5 ATG9B PORCN NRXN2 DEXI TMEM198 GADD45B ITPRIPL1 ARHGAP29 SEPTIN5 GPX4 RNF208 DPYS TRIB2 SLC30A10 PLOD1 PRKCH C1R CLEC10A LRRC25 ATG101 CXCL14 F10 TTC9 POLR3G BMP15 BSPRY EXTL3 SERPINA1 ABHD6 PLAGL1 H1-5 C5AR1 FAM169A SLC35F1 DOCK8 PGAM1 NSMCE1 BHLHE41 NFATC2 CTSZ PYM1 CCDC68 IPCEF1 TMEM119 CRYM JCHAIN SHFL COL15A1 SPTLC3 NLRP12 CIART PTPRCAP SMCO4 COXFA4 PRPF40A CSRP2 GRIA2 AHR ENG FN1 LRRC9 ECT2L RNF144B MYO1G SETD9 KCNE4 TKTL1 OR5V1 TFEB PDGFA ITGB2 IRF5 DKKL1 GPR183 PLEKHA6 GNG2 DHH SLC9A9 ACTN1 VASP IRF7 MICAL2 LMO2 HCK RASSF1 GDF9 UROC1 HOPX LIPC DTHD1 FGR MYL6 BCL7C MAST3 SELENBP1 PARVB ARSA VASN SDC3 RGS1 SCPEP1 FCGR3A HNMT FAM167A XKR8 PEPD DAGLA ADGRD1 GMIP TMEM266 C6orf15 UCP2 H1-2 TUBB4B SMIM29 RUNX3 PIK3AP1 RPS27L ZAR1 PDE4B PLXND1 GNAO1 ADAP1 GATA2 DRAM1 UNC5D GAS7 DNAI7 SH3TC1 NPEPL1 THEMIS2 UAP1L1 MS4A8 CTSD KLF2 ITGB7 CORO7 GRB10 MAFB EEIG2 CBFA2T3 RAB3IL1 CLSTN3 NET1 MOS ITGA9 PLCG2 RING1 HOXC13 CHST8 B2M BTBD1 ST14 GRN COXFA4L3 CIMIP3 RUNX2 MGAM PLA2R1 CCR5 JAML LAMC3 ZNF711 PLAUR KRT19 MYF5 CCDC154 SCAMP5 TFB2M KLHL34 CA9 MAPK12 TCTA SREK1IP1 SKOR1 ACRBP ADGB NEU1 DACT1 DACH1 SLC7A10 SASH3 FNBP1L NICOL1 ALDOB EMID1 PKMYT1 LRRC40 SIGLEC1 FERMT3 MSR1 CSF1R FCMR ASPN ASGR2 CYB5R1 GHDC NOD1 H3-7 CYBRD1 RAC2 RNPC3 PFKL ALDH1A1 OXT MAOA NLRP9 SRRD NUDT16L1 MELTF RGS2 CABCOCO1 S1PR2 SEPTIN9 IMPA2 GAB3 USH1C SALL1 MERTK PHF6 ITGB3BP BCL2L14 OSM ATP6V1F SEMA4A SCIN P2RY1 PID1 FAM199X CHST4 HK3 PRR5L SLAMF7 MLF1 PSIP1 DDIT4 CROCC2 WAS RAB43 TMEM59L RNF150 BIN2 NLRP6 CBLN3 NKD1 GRIK4 RND3 AP1M2 MAP7D1 SGSH ICAM1 CXCL10 FES FCN1 HLA-DMA TIMM9 UBE2L6 LRRC32 ACSL4 FRMD4B CTSC SLC25A35 FUOM ITGA11 SFRP2 BTK ADH4 MILR1 CENPW TMEM150B THBS2 APBB1IP LMO1 SRFBP1 PDE4C IRF8 CTSL GNA15 TAL1 PGPEP1 COCH MOGAT1 VCAM1 PLCB2 SLC6A12 SSTR1 HSPH1 DTX1 RAB7B IER2 KCTD12 WWC1 SSBP4 KIF17 HYAL1 SALL4 MBNL3 ACSL6 S100A4 ADGRD2 PFKFB3 TSPAN2 KANK4 TRPM2 RASGRP4 POSTN HAAO RASGEF1A LYSMD3 PTBP2 ABRACL H2AC4 BRINP2 KLB ENPP1 SELENOM CTLA4
